Paper: PMC12182796
Gene lists read by software from the paper's tables and supplementary files (Rummagene). Names were converted to human gene symbols, whatever the organism studied; row order is not kept.

Column: mmc2.docx-1-Gene
Genes (6): CPT1B, GAPDH, IL1B, TNF, CPT1C, CPT1A
